Paper: PMC6023535
Source: Rummagene, which extracts columns of genes from supplementary tables. Genes are given as human symbols even where the study used another organism, and not in the table's order.

Column: jcdd-05-00026.nxml--Host_Gene
Caption: (i.e., no 22q11.2 deletion), 8 infants with normally developing hearts, and 3 fetal samples (**Table 1**)  12 scaRNAs with reduced expression in heart tissue from infants with TOFFAM29AKIAA0907PPP1R8CHD8CKAP5PTCD3POLA1
Genes (7): CHD8, CKAP5, HAUS6, KHDC4, POLA1, PPP1R8, PTCD3
